Paper: PMC8834614
Gene lists read by software from the paper's tables and supplementary files (Rummagene). Names were converted to human gene symbols, whatever the organism studied; row order is not kept.

Column: cells-11-00544.nxml--Acidosis_vs_Control
Caption: evaluated the expression of genes that are important for bone metastasis in chronic acidosis (**Table 3**)  Genes with known importance to bone metastasis colonization assessed in the transcriptome of MDA-MB-231 in chronic acidosis. * p-value < 0.05Gene SymbolIL6WNT2BWNT3WNT5AWNT5BWNT7BWNT9AWNT10BWNT11HIF1ACTSKCTSL
Genes (12): CTSK, CTSL, HIF1A, IL6, WNT10B, WNT11, WNT2B, WNT3, WNT5A, WNT5B, WNT7B, WNT9A
